Gene lists read by software from the paper's tables and supplementary files (Rummagene). Names were converted to human gene symbols, whatever the organism studied; row order is not kept.

Genes (198): ACAT1, ACLY, AHNAK, AIP, ALDH18A1, ALDOA, ARFGEF2, ARG1, ARHGAP25, ARID1A, ARID4B, ARL6IP5, ATM, ATP1A1, ATP2A2, ATP5F1A, ATP5F1B, ATP5PD, ATXN2L, BSG, CALML5, CAND1, CARS1, CCNB1, CCT3, CCT5, CD74, CD82, CENPF, CKAP5, CNOT1, COPB2, CRYM, CSE1L, DCD, DDX21, DDX3X, DDX46, DENND4C, DHX15, DOCK8, DRG2, DSG1, DSP, DST, EEA1, EEF1G, EEF2, EEF2K, EIF2A, EIF3A, EIF3E, EIF4G1, ENO1, EWSR1, FKBP5, FLNA, FLNB, FNBP1, FXN, GCN1, GFPT1, GGA2, GLS, GNAS, GOLGA3, GRWD1, GSN, GYG1, HADHA, HDLBP, HNRNPL, HNRNPM, HNRNPU, HSPA8, HSPA9, HSPD1, HSPH1, INPP5D, INTS1, INTS5, IQGAP1, IRF5, ITPR2, JAK3, KARS1, KPNB1, LAMP1, LCP1, LDHB, LMO7, LRBA, LSS, MATR3, MCM6, MDN1, MGA, MICAL3, MKI67, MSTO1, MTMR14, MYCBP2, MYH9, NACA, NEDD4L, NIPBL, NLRP2, NOL9, NPEPPS, NPM1, NUBP2, NUCLEOLIN, NUDC, NUMA1, NUP133, NUP214, NUP98, P4HB, PAICS, PARP1, PCBP1, PDIA2, PDIA4, PDIA6, PGD, PGK1, PHKA2, PLCG2, POLR1A, POLR1B, POLR2B, POU2F1, PPA1, PPIP5K2, PRDX2, PRKDC, PRPF8, PRRC2C, PSMB7, RABGAP1, RAD50, RAN, RANBP2, RARS1, RBM27, RCC1, RFC5, RNF213, RPL27, RPL3, RPL4, RPS21, RPS3A, RPS9, RTN4, SEC16A, SET, SLC25A5, SLC29A1, SLC7A5, SMARCA2, SMC1A, SMC3, SMC4, SMCHD1, SND1, SNRNP200, SNRNP70, SORL1, SP140, SPTBN2, SRP72, SRRT, STIM1, STT3A, SUPT16H, SWAP70, TAF6, TFRC, TGM3, TKT, TLN1, TMPO, TNS3, TOP2A, TP53BP1, TPI1, TUBGCP2, UBR4, UBR5, USP7, VIM, VPS13C, VPS35L, WARS2, WDHD1, YARS1, YTHDC2
Column: pnas.2301155120.sd05.xlsx-Filtered_output-Gene_names

Paper: PMC10756297
